Gene lists read by software from the paper's tables and supplementary files (Rummagene). Names were converted to human gene symbols, whatever the organism studied; row order is not kept.

Genes (10): BTRC, FBXW11, FBXW7, GRWD1, RBBP4, RBBP5, RBBP7, TLE1, TLE2, WDR5
Column: 97320630012054.nxml--Nodes
Caption: = 0.9653 for all the top 10 ranked nodes and taken for further analysis (**Table 1**)  This table lists the top 10 ranked nodes in the interactome based on Betweenness Centrality (BC) and Stress Scores. This table also shows the level of conservation in the tree of life for each node. Note that only WDR5, GRWD1, RBBP4 and RBBP5 are conserved throughout eukaryotes. All the other nodes are present at the higher level in tree of life. Datasets can be found in supplementary material 1WDR5RBBP7FBXW11GRWD1FBXW7RBBP4RBBP5TLE1BTRCTLE2

Paper: PMC5237648
